Paper: PMC7367617
Source: Rummagene, which extracts columns of genes from supplementary tables. Genes are given as human symbols even where the study used another organism, and not in the table's order.

Column: CAM4-9-5200.nxml--Unnamed_0
Caption: the crucial genes that were associated with chemotherapy sensitivity in OC, we picked out **3**  Common DEGs in chemotherapy sensitivity group and ovarian cancer occurring groupENSGENSG00000005421ENSG00000094755ENSG00000106025ENSG00000108379ENSG00000111012ENSG00000115255ENSG00000117983ENSG00000122133ENSG00000123358ENSG00000124140ENSG00000128655ENSG00000130477ENSG00000130522ENSG00000132541ENSG00000133101ENSG00000134917ENSG00000135842ENSG00000136826ENSG00000136943ENSG00000139209ENSG00000141431ENSG00000142611ENSG00000144655ENSG00000151320ENSG00000157168ENSG00000160471ENSG00000162772ENSG00000171223ENSG00000171388ENSG00000179094ENSG00000186197ENSG00000186832ENSG00000187479ENSG00000188517ENSG00000198729
Genes (30): ADAMTS8, TSPAN12, CCNA1, KLF4, PER1, SLC38A4, CYP27B1, CTSV, COL25A1, PDE11A, AKAP6, PPP1R14C, COX6B2, RIDA, PAEP, PRDM16, EDARADD, KRT16, REEP6, GABRP, APLN, C11orf96, ASXL3, ATF3, PON1, SLC12A5, CSRNP1, UNC13A, WNT3, NIBAN1

Column: CAM4-9-5200.nxml--Chemotherapy_sensitivity_vs_insensitivity
Genes (35): KLF4, C11orf96, ATF3, TSPAN12, PAEP, JUNB, GABRP, KRT16, COL25A1, NRG1, CCNA1, NR4A1, APLN, MUC5B, UNC13A, PON1, PRDM16, JUND, CTSV, NIBAN1, PDE11A, SLC38A4, PER1, ADAMTS8, EDARADD, RIDA, COX6B2, WNT3, CSRNP1, SLC12A5, REEP6, CYP27B1, PPP1R14C, AKAP6, ASXL3
